Paper: PMC11821200
Gene lists read by software from the paper's tables and supplementary files (Rummagene). Names were converted to human gene symbols, whatever the organism studied; row order is not kept.

Column: sensors-25-00861.nxml-Table_1-Function_Name; sensors-25-00861.nxml-Table_2-Function_Name
Genes (8): F12, F7, F5, F2, F3, ATP5PF, F9, F11

Column: sensors-25-00861.nxml-Table_3-Function_Name
Genes (10): F9, ATP5PF, F11, F7, GNAS, F2, F5, F12, F3, PIPOX
